Paper: PMC5849414
Source: Rummagene, which extracts columns of genes from supplementary tables. Genes are given as human symbols even where the study used another organism, and not in the table's order.

Column: elife-31023-supp1.xlsx-Sheet_1-Unnamed_1
Caption: A total of 261 proteins were identified (**Supplementary file 1**)  Proteins identified by enChIP-MS.The table lists the gene name, corresponding number of peptides recovered (pseudoquant), and percent coverage for each protein identified by enChIP-MS of nine independent FLAG-dCas9 immunoprecipitations from various gD4Z4- or gMYOD1-expressing myoblast cell lines
Genes (260): AATF, ACTN4, ADAR, AFF4, AHNAK, ALYREF, ANXA1, API5, ARGLU1, BCLAF1, BMS1, BOP1, BRD3, BRD4, BRIX1, CACTIN, CASP14, CAVIN1, CBX3, CBX5, CCAR2, CDC5L, CDC73, CDK11A, CDK11B, CEBPZ, CENPB, CHAMP1, CHD2, CHD4, CHERP, CKAP4, COIL, CPSF1, DDX1, DDX18, DDX23, DDX27, DDX39B, DDX3X, DDX42, DDX46, DDX47, DDX5, DDX50, DDX54, DHX15, DHX9, DIDO1, DKC1, DNAJC2, DNTTIP2, EBNA1BP2, EEF1A1, EFTUD2, EIF4A3, EIF6, ELAVL1, ELOA, FKBP5, FTSJ3, FUBP1, FUS, G3BP1, GAR1, GNL3, GSDMA, H1-0, H1-10, H1-2, H1-5, H2AC1, H2AC12, H2AC4, H2AZ1, H2AZ2, H2BC11, H2BC12, H3-3B, H4C1, HDAC2, HMGA2, HNRNPA0, HNRNPA1, HNRNPDL, HNRNPF, HNRNPL, HNRNPM, HNRNPUL2, HP1BP3, HSPB1, IFI16, IK, ILF2, ILF3, IMP3, ISY1, IWS1, KHSRP, KRR1, KRT14, LARP7, LGALS7, LMNA, LMNB1, LMNB2, LRRC59, LYAR, MACROH2A1, MACROH2A2, MATR3, MCM3, MCM5, MCM7, MLLT1, MRE11, MSH6, MTA2, MTDH, MYBBP1A, MYCBP2, MYO1C, NAT10, NCBP1, NCOR2, NF2, NFIC, NOC2L, NOC4L, NOLC1, NOP56, NOP58, NSA2, NUCLEOLIN, NUDT21, NXF2, PABPC1, PAF1, PARP1, PBRM1, PCBP1, PDCD11, PDS5B, PES1, PHAX, PHF8, PKP1, PNISR, PNN, POLR1G, PPIL4, PRKDC, PRPF19, PRPF38A, PRPF38B, PRPF4, PRPF40A, PRPF6, PRPF8, PSMA5, PSMA6, PSMA7, PSMB1, PSMB4, PSMB6, PSPC1, PTBP1, PURB, PWP2, RAD21, RAD50, RBBP4, RBBP6, RBM10, RBM15, RBM19, RBM25, RBM28, RBM8A, RECQL, RFC1, RFC2, RNF40, RPL11, RPL3, RPL5, RPS10, RPS19, RPS3, RRP1, RRP1B, RRP9, RRS1, RUVBL1, S100P, SART1, SCAF1, SERBP1, SET, SF3A1, SF3B1, SF3B3, SFN, SMC1A, SMC3, SMCHD1, SMU1, SND1, SNRNP200, SNRNP40, SNRPA1, SNRPD3, SP100, SPATS2L, SPIN1, SREK1, SRRM2, SRRT, SRSF1, SRSF10, SRSF3, SRSF4, SRSF6, SRSF7, SSB, SSRP1, SUMO2, SUPT16H, SURF6, TADA2B, TENT4B, THRAP3, TOP1, TOP2A, TOP2B, TPR, TRA2A, TRA2B, TSPYL1, TXN, U2AF1, U2SURP, UBTF, UHRF1, UTP18, UTP3, VCP, WDR12, WDR36, WDR43, XRCC5, XRN2, YBX1, YTHDC1, ZC3H18, ZC3HAV1, ZCCHC17, ZFP91, ZIC4, ZRANB2

Column: elife-31023.nxml--Gene_name
Caption: components SMC1A, SMC3, RAD21 and PDS5B (Lemmers et al., 2012; Zeng et al., 2009) (**Table 1**)  Examples of proteins identified by enChIP-MSgD4Z4# peptides*CBX3/HP1γNCLPDS5BRAD21SMC1ASMC3SMCHD1CHD4HDAC2MTA2RBBP4
Genes (10): CHD4, HDAC2, MTA2, NUCLEOLIN, PDS5B, RAD21, RBBP4, SMC1A, SMC3, SMCHD1
